Paper: PMC2637893
Gene lists read by software from the paper's tables and supplementary files (Rummagene). Names were converted to human gene symbols, whatever the organism studied; row order is not kept.

Column: 1471-2199-9-107.nxml--Transcript_Name
Caption: Our analysis revealed that, among the identified TcUBP1-bound mRNAs, **2**  Experimental TcRBP3-associated RNAsRPS27PTBRPS2RPP2RPL18RPS5RPL22RPL6RPL14RPS6RPL2RPS12RPL27HELIRHSCMTIPROPFAPSAMCALPHYPO1HYPO11HYPO12EST728S rRNAATPase 6ND8
Genes (14): RPS6, FAP, RPL22, RPL6, TP63, RPS5, RPL18, PTBP1, RPL27, RPS12, KCNIP4, RPL14, RPS27, RPS2
